Source: Rummagene, which extracts columns of genes from supplementary tables. Genes are given as human symbols even where the study used another organism, and not in the table's order.

Genes (10): SPG11, ANG, OPTN, ALS2, FIG4, FUS, VAPB, SETX, TARDBP, SOD1
Column: tcrm-8-359.nxml--Locus
Caption: the past 20 years, numerous genes and loci have been linked to familial ALS (**Table 1**)  Genes mutated in familial ALSSOD1ALS2Not definedSETXSPG11FUSVAPBANGTARDBPFIG4OPTNATXN2C9orf72

Genes (12): FUS, VAPB, SPG11, SOD1, ANG, SETX, OPTN, TARDBP, C9orf72, ALS2, FIG4, ATXN2
Column: tcrm-8-359.nxml--Gene
Caption: the past 20 years, numerous genes and loci have been linked to familial ALS (**Table 1**)  Genes mutated in familial ALSSOD1ALS2Not definedSETXSPG11FUSVAPBANGTARDBPFIG4OPTNATXN2C9orf72

Paper: PMC3431958
